Gene lists read by software from the paper's tables and supplementary files (Rummagene). Names were converted to human gene symbols, whatever the organism studied; row order is not kept.

Genes (8): DCP2, BNIP3, KPNB1, PHB2, METTL3, BNIP3L, DAAM1, GAPDH
Column: 13046_2023_2638_MOESM1_ESM.docx-1-mRNA
Caption: From September 2009 to September 20**1**  Additional file 1

Paper: PMC10022264
